Paper: PMC5681225
Source: Rummagene, which extracts columns of genes from supplementary tables. Genes are given as human symbols even where the study used another organism, and not in the table's order.

Column: elife-28672-fig6-data1.xlsx-Proteins-Unnamed_23
Caption: we identified a number of actin-, myosin-, and dynein-binding proteins (Figure 6—figure supplement 1; **Figure 6—source data 1**)  Data set for mass spectrometry analysis of proteins that interact with pHMMR
Genes (577): RPL10 MTHFD1 CORO1B TUBB3 HNRNPAB RPL36A IGF2BP3 TRIM28 HLTF EEF1D RPL13 RBM25 ZC3HAV1 TRA2A BABAM2 SRSF7 IQGAP1 SACK1D RACGAP1 RSL1D1 ACTC1 CTNNB1 RPL35 GSN CAVIN1 DBT PCBP1 SSR4 RPL18A BASP1 NAMPT EEF1B2 EEF2 PLEC CCT6A SPTBN1 ARF4 PFKM RPL32 SVIL NOP58 RPL28 SLC25A3 S100A11 TSLIG3A CRIP2 RPL8 FUS HSD17B10 ASS1 FOLR1 RPL38 GPHN CEP72 BCLAF1 RPS18 PRKDC TRIM27 CUL3 PHGDH PCMT1 AFG2A TUBA1C ARPC2 EXOSC7 KPNB1 PRKAR2A SAFB MYL6B DDX47 H1-3 AP2A1 ATXN2 RANBP2 UPF1 RPL22 CFL1 EFHD1 LRRFIP2 TUBA4A ERH FXR2 RPL26 RPS3 SNRPD1 PAWR H1-5 SUCLG1 TBL1XR1 MFF RBM3 HMGA1 EWSR1 WDR37 PPA1 HSPA8 ARL6IP4 SYNCRIP PHB2 COPA TUBB2A CSNK1A1 ILF2 SDF2L1 JUP TPD52L1 TOMM22 RPL23A SRRM2 TMF1 NPEPPS SF3B2 AFG2B RPLP2 AASDH GNPTG RPL30 ERLIN1 NEXN IGL SRSF1 MYH10 LGALS1 RPS6 CENPF ELAVL1 ATP5F1B TRPM8 MOV10 PTBP1 PGAM5 DDX1 RPS27A RPL36 AIMP1 GNAS NONO NUCLEOLIN TRA2B CAD SNRNP70 EBNA1BP2 TUFM RPS7 SEC13 VARS1 DCD NUBP2 RPA2 EIF3F HDLBP PRDX3 CINP DDX6 MYL12A ATP5PD GEMIN4 CORO1C PDLIM7 G3BP1 PDZD8 TFAM RPL14 PRSS56 CAVIN3 SRSF3 IMMT ALDH16A1 HNRNPA3 RPLP0 RBMX HNRNPC SFPQ PLOD1 FARSA KIF5B H2BC18 TPM1 VIM RPS27L HNRNPH2 VCP SLC25A5 GLMN PC PARK7 RPS15 LDHA YWHAZ RPLP1 RAI14 PPFIBP1 GRAMD2B MRPL10 RPS4X ATP5F1A ILF3 RPS27 HNRNPR PSMC5 UQCRC2 IARS1 HNRNPA2B1 COPB2 CASC3 RPL6 PRPS2 ACTR3 CPS1 ACTB RPL27A MCM4 DLST CLTA EPB41L1 GABRA5 NOP56 FMR1 GNG12 RPN1 LDHB ABCF2 FIP1L1 RAN RPS14 CCT5 RPS13 FAU C4A ACTA2 ALDOA G3BP2 CPB1 SLC16A1 RPL37A GNB4 TTF2 ARHGAP17 RPS16 SPTAN1 RPL11 HNRNPH1 RPL4 LGALS3BP ARHGEF18 GMDS PAICS SERBP1 SPECC1L NPM1 RPS5 HNRNPA0 KHDRBS1 COPB1 GOLGA4 ACTR2 CFL2 KIF23 DNTTIP1 RUVBL1 IMPDH2 NCBP1 RPS15A AP2B1 HNRNPF EIF4A1 IPO7 WNK1 AIMP2 KIF20A DDX39B CALD1 RPL23 LMNA DYNC1H1 KRT7 EIF2S2 DSP DDX5 RPL31 ARL13B RPL21 TPM4 SREBF2 H2AX NTPCR WDR91 PEG10 RPL13A SNRNP40 ARL1 RPL7 DDX21 RPS10 KPNA2 TRIM33 EIF4E XRCC5 KGD4 CPSF1 TXN FAF2 TRIM25 TUBB VDAC2 DNAJA2 CLTB GLO1 ACP1 DNAJA3 ACTL8 DHX15 PKM HSPA9 ACTN4 SSR1 CD1B GIGYF2 ABRAXAS2 NUFIP2 ENO1 CDK1 ARGLU1 AIFM1 HNRNPH3 FLOT2 PHB1 WDHD1 BABAM1 FBL TUBB4B KRT18 PTPRS DDX3X NCBP2 RPL29 TUBG1 MYO18A RBM39 APOB GAPDH STRAP PARP1 FLII AHSA1 RPS2 NAP1L1 TRIM21 CDK5RAP2 RPS19 GNB1 SLC25A13 RPS25 HMMR RPS20 FASN RTRAF C1QBP CP ALDH1B1 EML2 SIPA1 RPL12 NAA50 PNN EML4 CAMK2G TWF1 SDF2 ATAD3A PACS1 MATR3 TCP1 ABCD3 ABCA1 SLC25A12 RUVBL2 HNRNPA1 SNRPA1 SERPINH1 ATP1A3 KIF21A MRS2 DSTN RPL35A UBE2I ARPC1B ENAH TMOD3 H1-10 MYL12B HNRNPL HSPD1 RPL18 VAPA AGRN ACTN1 PPP1CA PPIA DDX20 SNRPD2 LIMCH1 TRIP13 RPL15 HNRNPD PON2 ACAT2 PHF5A PPP1R12A PABPC4 RPS28 SLC25A10 MYO1C GMPS CAV1 RPS24 TPM2 NUP133 PRPSAP1 PCBP2 IDH3B GRN EIF5A EPRS1 DLAT COPE TFRC SSNA1 ANXA2 FHL2 RPL3 HARS1 ATP5F1C HSPH1 PDHB RPL19 TPM3 PDCD6 SAMHD1 MTHFD2 ALMS1 SLIRP RPL24 SLC35A2 MYH9 THRAP3 RPA3 RPL5 PSMD2 ALYREF CTPS1 SPAG5 PFKP RAB9A CHLSN AHNAK NME1 XRCC6 NDUFA9 MYL6 RANGAP1 SFXN3 XPO1 NPTX1 WWTR1 CCT4 TF IGLL5 RPS12 ARPC3 LRPPRC MAT2A SKP1 EMD DNAJB11 NUP93 DYNLL1 TKT ARPC4-TTLL3 CAPRIN1 CD109 GNB2 EIF4A3 WDR47 RPS11 TPI1 EFHD2 ATP5PO FTH1 CLTC S100A4 MCM7 FXR1 LMO7 CARS1 SLC25A6 ACSL3 EEF1G LIMA1 PRDX1 CCNB1 MSH6 EEF1A1 HBB BANF1 DHX9 PSMC3 NCOR1 PRICKLE2 CAPZA1 MSH2 ARPC5 MSL3 EIF2S3 HNRNPK RCN2 RBBP7 OGDH PABPC1 SNRPD3 HSPB1 RPS3A TUBB6 BAG2 EPPK1 TIMM50 RPS8 ACADM RPL10A RARS1 DDX17 ARPC5L DOCK7 FLNA HNRNPM YBX1 RPS23 DARS1 RPL7A CAPZA2 MLF2 HRG SLC7A5 A2M RPS9 CAPZB HADHA PCNA TAF15 RPA1 MPRIP IGF2BP1 KRT8 PSMC4 DNAJA1 MCM3 SUB1 SLC2A1 NSUN2 SRP14 SHKBP1 ABLIM1 MYO1B RPL9 USP9X HSP90AB1 HNRNPU SSBP1 DBN1 U2AF2 RPL34 TARDBP HSPA5 PRPF19 ATXN2L CCT3 RPL27
